Paper: PMC9901842
Gene lists read by software from the paper's tables and supplementary files (Rummagene). Names were converted to human gene symbols, whatever the organism studied; row order is not kept.

Column: 41598_2023_Article_29117.nxml--Primary_gene_name
Caption: (hsa04975), vitamin digestion (hsa04977), metabolism of cholesterol (hsa04979) and arachidonic acid (hsa00590), viral carcinogenesis (hsa0520**3**)  The relationship between proteomic, metabolomic, and GWAS layers through biological processes in KEGG termsGPX3–PLGVTNSERPINF1GABBR2APOBAPOH, APOB, APOC3
Genes (19): A1BG, AHSG, APOB, APOC3, APOH, C8A, CP, GC, GSN, IGFALS, ITIH1, ITIH4, ORM1, PLG, SERPINA1, SERPIND1, SERPINF1, SERPINF2, VTN

Column: 41598_2023_Article_29117.nxml--Proteome_primary_gene_name
Genes (6): APOB, GABBR2, GPX3, PLG, SERPINF1, VTN
